Source: Rummagene, which extracts columns of genes from supplementary tables. Genes are given as human symbols even where the study used another organism, and not in the table's order.

Genes (10): FABP5 ACSL4 GLS FTH1 GCLC FLVCR1 PCBP1 TFRC GPX4 CD36
Column: CTM2-15-e70253.nxml-TABLE_1-Regulators

Paper: PMC11882479
